Paper: PMC6084503
Gene lists read by software from the paper's tables and supplementary files (Rummagene). Names were converted to human gene symbols, whatever the organism studied; row order is not kept.

Column: ienz-33-1491563.nxml--Unnamed_0
Caption: 40 kinases including FMS. The inhibition percentages at 1 µM concentration are summarised in **Table 2**  Inhibition percentages exerted by compounds 1r and KIST101029 over 40-kinase panel including FMS kinaseKinase enzymeABL1ALKAurora ABTKCaMKICDK2/cyclinECDK5/p25CHK1c-METc-SRCDMPKEGFR (T790M)EPHA1FGFR1FLT3 (D835Y)FMSFYNGSK3βHIPK2IGF-1RIKKβIRJNK1α1KDRLCKMEK1MLK1mTORP70S6KPAK2PDK1PIM1PLK1RETROCK1ROS/ROS1RSK1SAPK2aSYKTEC (activated)
Genes (24): ABL1 ALK BTK CHEK1 CSF1R DMPK EPHA1 FGFR1 FYN HIPK2 INSR KDR LCK MAP2K1 MAP3K9 PAK2 PDK1 PIM1 PLK1 RET ROCK1 RPS6KA1 SRC SYK
